Source: Rummagene, which extracts columns of genes from supplementary tables. Genes are given as human symbols even where the study used another organism, and not in the table's order.

Genes (2137): KIRREL1 KDM1B ADCY1 GFRA2 SOX2 WFIKKN2 MEF2B ITPKB BNIP3 PIANP ADGRL3 KIF3A RBMX LAMC3 DGKG SLC16A2 CLEC3B SELENOP EIF1 MAGEB2 FZD10 ZBTB43 CCNI ATF5 FST PRKCQ RABAC1 RAD23B HABP4 FBXO17 FAM174C ACAP2 ATXN1 UGCG DCTN4 NOTCH1 PDK1 MYG1 SLC6A12 CXCR4 SAP18 CUL4A PRSS35 SIDT1 NLRC5 CYP11A1 DYRK3 GSTM1 KLK10 CFAP54 ETS2 ZNF148 IGSF21 MGP NAV1 TGIF2 PHF19 C3 MAPK11 HSPB8 INCA1 HINT1 RXRG TLK1 TMEM114 GNAI2 CAPRIN2 IRS2 GNAS PIWIL4 TECR S100A16 CTNNBIP1 MRO MRPL54 HEBP2 S100A6 TCF7L1 TADA3 TIFA LHFPL6 GGNBP2 VIPR2 PDE4B SH3GLB1 HSPA1B TLR3 ITGA8 RCAN2 CCDC106 EIF4ENIF1 INHA ZCCHC12 RBM47 MOSPD2 MYO16 GOLGA5 NUDT9 GOLIM4 EHD2 INSR RAC3 TRIML1 FIP1L1 LAMA2 SPARCL1 CPVL SIRPA DMRTA1 PKD2 LZTS1 IL15RA IGLON5 FBXO41 BRD2 TMEM123 EPB41L3 LZTS2 ASB7 FANCB IGF2BP2 JAG1 TCP11X2 PNPLA7 PECAM1 LRP1 TTC9C TSHZ1 LHFPL2 UPP1 RHOBTB3 ACTRT3 KCNC2 TRIM6 ADGRF5 BTF3 GCNT4 ARL8A RNF44 PLEKHO1 RRBP1 CAVIN2 SURF2 APBB1 GKAP1 EDF1 UQCRQ STK24 IER3 BCAT2 PHLDB1 CALD1 MDH1 PHLDA1 TCF3 TSPYL5 PRKRA S100A10 NIPBL OSR1 CALCRL APLP1 BANK1 NCMAP TGFB1I1 LY6H RHOG LCN2 PTMS TPRG1L MRPL37 LMOD1 LHX9 MYCN LYVE1 BAIAP2L1 HS3ST1 MCRS1 BRWD3 TNFSF12 CERS4 FUCA2 TMPRSS9 ROR2 PKN1 SOX8 CD109 VWA1 PPP2R2D AK4 KCNJ15 DYRK1B CDC42EP4 SERINC5 OGFR EVA1B GPRC5A HACD4 C19orf84 LRRC8C TGIF1 SERPINF1 CPEB1 STARD8 INPP5E C1QL1 SERPINA5 LYRM9 CCDC144A SULT1E1 VSIG10 ATG4B FZD2 NPR1 OFD1 REST THRB HOPX ABHD6 RBMX2 L1TD1 OLIG1 SDC4 ETV4 SELENBP1 HTR7 CCDC172 GSTM2 RASGRP4 MYC PHC1 HBP1 ADM PTPN9 PHF8 HES6 GTF2I CAV1 RHOC SERPINI1 CPED1 CTBP2 ECHDC3 VSTM4 ARHGAP45 RARRES2 CDK15 SLC25A6 NPHS2 ACTB NRP1 GUK1 TRIL SPRY4 SOD3 MMP14 NOP53 NR4A2 IRF2 AMOT AKAP6 CPE EGR1 ARFGEF1 IFITM2 JUN HOXB6 ACVRL1 SNPH ARID5B CADM2 ASPSCR1 ENG MAP2K7 SPI1 BAMBI EIF3H DUSP5 TRIM2 ASNSD1 SLC9A4 TNP1 TLNRD1 ALKBH5 TUBB MRPL41 BIRC3 OPTN EMB WASF1 ISL1 CALN1 NAA60 DGKK TDP2 WDFY4 RGS17 B2M SYT6 SOCS3 TMEM252 PAGE2B MICAL1 ST8SIA2 PDE1C NINJ1 ATP1B2 MANBA RGS5 B4GALT5 TPT1 DKK3 BTF3L4 SMCO4 RAB3A TPM2 KRAS RND3 SMIM14 PDCD1LG2 USP11 MID1IP1 YWHAB KCNH3 FOLR1 OLFML3 SEZ6 IGSF8 FAM3C CX3CL1 CHN2 ZFP36L1 LRRN4 TMEM160 TMEM158 CD83 CNTNAP2 TMEM132E CLASRP ADAM19 LHX8 DEAF1 BRINP1 OSGIN1 SRPK2 WIPF3 ASB9 MSL3 A2M NR5A1 RARRES1 ITGA1 GCNT2 CDH4 SLAMF8 IQUB GATA1 SLC1A3 HSD17B3 ARID2 WWTR1 SF3B2 LDB2 SMS GEM BICDL1 SERTAD3 GSN GUCY1A1 F3 PSMA7 MYL9 JDP2 KYAT3 MTPN SLC7A11 CD164 ARHGAP8 REPIN1 SLC22A25 RBM38 CDC34 TCF4 FBXL19 ARG2 ITGB1 PHF6 UBXN6 THBS4 PLPP3 ZBTB20 MMP15 GBP7 ZMYND15 GLUL NUPR2 ALDH1B1 NUDT7 ARHGAP9 CALML3 SCT SCARA3 CLEC11A CCDC117 TTN LRIF1 HLX RASSF2 FAH ANXA11 PPP1R15A RTN4RL1 GPR137B TMEM52 TMEM35A COX8A ELK3 PLAUR PCP4L1 PTGS2 GAN PFDN5 AGPAT4 GADD45GIP1 ENO2 S100A1 UPF3B SH3TC1 SRGAP1 ASB4 PLXDC1 PRICKLE1 UNC45B DCTN6 RASD1 PDZD7 CDK17 FOXK1 FSTL4 SLC38A4 ART4 KLF7 MCAM EGFLAM B4GAT1 ANKRD63 CCDC80 PKIG ICOS TEK CCBE1 PHF21B CLDN11 ADAMTS5 SFRP1 TM4SF5 A4GALT ZNF322 HPCA ENPP2 MFF FTCD FSCN3 CDKN2A EYA2 FHL1 LGALS8 TCL1A FOS OSR2 COL6A5 EDN1 ZYX COPRS MYO1E KCNA1 TRAF1 SPON1 CLN6 GSTP1 PELI1 TMC8 NDUFB11 FCRLA STEAP4 ZBTB16 SLC16A9 ARMCX6 DSTN HLA-A DLX4 ATP5F1A SLC25A5 DACT2 KLHL36 BOC DUSP4 XAB2 MEX3B GIP TEC UXS1 CCDC112 HS3ST3B1 BAG3 SMARCE1 LIN7B CHD5 BCL7B FAM149A PRR19 SETD1B NUCB2 SNAPC2 APPBP2 CLDN4 PLXNC1 C1QTNF4 NAB2 PTOV1 GGT5 MRPL2 MPZL2 UBE2QL1 HOXC4 FAM217A FOXP1 ZCCHC2 WFDC1 DCAF4L1 GPRC5C DMAP1 GNG8 ME2 TXNIP STAR NFKBIL1 NR1D1 POLRMT DDX5 PLEKHG6 BCOR CCL7 APOLD1 DPYSL2 TPBG PPM1J ARHGEF10L NHERF2 SFRP2 AP3B2 CABLES1 TSPAN12 PDK4 AXL CDC42EP5 ELAVL2 CBR1 KAT2B TMEM130 MERTK DHRS7 ISG15 PARP14 ARID3B LIF CD74 CD248 CASTOR1 PCM1 MFSD6 TST SRGN RAB3IP PRODH2 DGKZ SPSB3 IRF2BP2 TCF21 SERPINE2 SPTAN1 XPNPEP2 ISLR AVPR1A DES CSNK2A1 HS6ST1 EDNRA EAPP LDHA TATDN1 VGLL4 GREM2 TTC28 SMOC2 DGKD ACSS1 MAP3K8 SNRPC BNC2 JAK1 CHRNA4 SPN HSPB3 RBP4 SGCE ZCCHC10 HMGB3 SOX4 ATP6V0D1 PPM1K DTNB GSTT2 GBP2 RBBP7 CNOT3 CCDC8 IRX3 SLC16A13 PLEKHH3 BLMH UBB LINGO3 CORIN HSPH1 PODXL2 KLK13 JPH2 TMEM14A CSF3R YPEL4 SAMM50 CD93 NYAP1 VPS26B TP53 PNRC1 TCF7L2 ZP3 RAB37 PARM1 SPOCD1 HAGH H2AC15 TAMALIN UPK1B ECHS1 MDH1B TJP2 PARVA JUNB FBXO36 SOS2 PARP9 TUBB2B CCND2 MACROH2A2 ALAD LRRC38 KIF21A THBD TGFBI VASN CCN2 PLXND1 IER5L GNA14 TPI1 AATF FGL2 BIN2 BIN1 KRT75 PCCB DMRTC2 FAM25G ERG FAM162A NPEPL1 HOXD9 MYOZ2 VWA3B AGGF1 MYOZ1 HNRNPDL AOC3 PLCD4 ZNF219 DLX5 CTDSP1 TMEM54 PEX13 B4GALT1 LDLR CDC42EP3 LCA5 AGBL5 DOCK8 PSMB1 PAIP2 CD55 REEP2 SPOCK2 AIM2 PLAC1 CLIP2 EFNB1 SP9 INTS6 TPM3 OTX1 PENK LUZP4 CDC123 QKI RBKS PSIP1 IDH2 ARHGAP31 SHKBP1 RASL11A NAA50 PAX7 WSCD2 SORBS3 DCDC2 MEF2C ATE1 EOMES HMGCS2 VWF PRXL2C BHLHE23 LAMC2 HEY2 LARP1B NDRG2 SCD CERS6 PLEKHA1 CCNJL EGR3 IRX1 NFIL3 PTGR3 SFXN5 BMAL1 SHBG AGAP2 MAFB ALKBH7 FOXO6 RIGI EXOSC9 IQSEC3 IGF1 IGSF5 FHL3 DMRT2 FCGR2B SPAG8 ANXA3 THY1 KIF26A ELFN1 LAT CNN1 SPCS1 RNF7 ASB13 CMKLR1 ST8SIA1 PADI3 ZNF428 TIMP1 CORO1A CRTAP NNAT FLT1 ENKD1 ELOVL4 ACY3 ZNF106 ARRDC4 MTMR11 APBA2 PTPRS DCUN1D1 PINK1 IFT88 CD38 RHOXF1 ASGR1 KANK3 PTPRK CRHR1 TOMM34 IRX2 AK6 ENPP6 HEPH GAPDH RYR1 CD7 LRRFIP2 SORCS2 HCFC1R1 TTPA SGK1 TXLNB KCNQ2 TOX2 PTPN14 BDKRB2 CKS2 TEKT1 ALKAL2 NPAS2 PANK1 EFNA2 TNFRSF1A TDRP NEFM DUSP6 IER2 OTUB1 MSRB3 GPD1 COPS3 C4B THRA SLC38A1 SPRY1 HDC ALDH1A3 CD2 LRRC42 PHF21A ETV3L LMO2 PCMTD1 ANKDD1B SLC6A14 MSN MGST1 OGA HOXC9 GPD2 ELL3 TGFB1 CDH23 ZNRD2 ENC1 IL15 ADCY7 IFI16 ACTN2 AKR1B1 BARHL2 PRR5 AGPAT3 EGR4 ATP1B1 NXPH3 AIP CD14 NXNL2 CCDC92 GNAQ CXCL16 PFKL BDH2 SLC25A1 MAGEB16 GSTT4 ZFAND2B GTSF1 OCLN EPS8 PABPC4 LTB TMTC4 NUDT4 FAM163A SFMBT1 KAT6B ZNF236 PDGFRB MAML3 ATP6V1F SERP1 ACP1 ANPEP RACK1 BATF3 LYPD1 MAPKAPK2 DLX6 CAST ABCA7 F2RL1 DPPA4 PLA1A TULP2 FHL2 CERT1 PTN RSPO2 STIMATE PRKAG2 TSPAN8 STAT5B SMPX BAIAP2 TUBB2A PPEF2 RHOJ KLK8 B4GALNT1 CCIN CEBPB CYB5A LGALS3 ARL3 ART3 SSRP1 CYP27A1 P2RX7 NKX3-1 CBL SCG3 KPTN PCOLCE CBS RORA GAS1 PALD1 ZBTB7C CNNM1 SNAP91 ADRA2A CCDC3 FAM107A GPC4 SH2D4A LMAN1 TCN1 DNAJB6 PTBP3 LHCGR ABI3BP RAB20 CRKL DBNDD2 LBP ADH1A DACT1 TRIM7 LASP1 QPRT SPARC E2F1 GLB1L3 PGAP4 CSF2RB PCED1B CAMK2G MRPL28 JAM2 SSBP4 SS18L1 PTPRN2 GCC2 GABRB3 MYOM2 PARD3 PDCD7 HEY1 HS3ST3A1 SLC75A1 NXPE2 TSPAN17 SSPN NFKBIA SKAP1 F2R DGKA GNG2 SSBP2 RBM43 CSF1 NAALADL2 PFN1 KRT18 ALDH6A1 KIF3C CERK TMC6 SLC16A11 FAM43A CLCF1 HMGB2 TJP1 MRAP SYDE1 ZNF516 ABCC9 LUM LHFPL7 MT-ATP8 ACTG2 KLHL35 DYRK1A UBA1 GPSM3 NPW SHOC2 TWIST1 LIPG GPM6B CHP2 NSG1 VPS54 CD200R1L H2BC21 USP42 TWF2 RCN3 NDUFS5 CCDC28A ITGB2 SDF2 ADRM1 CDH13 DUSP1 CYP17A1 BRD4 SELE CPN1 PTPRC SAMD11 COX7B RBM25 CCDC120 CRIP2 MYO10 OGDHL HNMT OSMR GYG1 PABPC1 GUCY2C MMP9 ADHFE1 UBE2L6 VASP KCNH2 RNF126 NAP1L1 KRT27 FIGN MYCBP PM20D1 SLC30A3 AKR7A3 SDF2L1 GDA RSRC1 HELZ PDZRN3 ECI2 HSP90AB1 IFITM1 NPY VAT1 SLC6A9 BGN OVOL2 SOX17 CDKN1B CFH HUNK APOC1 HNF1B KLF6 MAPK12 AMHR2 PROSER1 ALDH1L1 IL1R1 FNDC5 ID3 GATA6 LDB3 GNB2 ATIC SHISA5 SRP14 FBLIM1 NCKAP1 NDUFA7 CNN3 TNNT2 L3MBTL4 SMIM19 MFGE8 C1QTNF7 ARHGEF6 FBXO27 NACC2 S1PR2 CELA1 CCL8 KCNE1 ZFAND3 LAMA1 TANC2 DAZAP2 THNSL2 GPR88 ARL6IP5 TAF9 ANP32A BOP1 MAP3K3 TXK CD47 KCNK13 PLA2G5 MAP1S NT5E STK40 TNFRSF25 CCL4 LHX1 TDRD3 AQP2 GPR137 CD302 TRIB1 MMP3 BCL3 DMTN PHYH PTCH2 RGS10 CADPS PPP6R1 ARHGEF15 RBPJL AHSA1 TAFA5 MRPL36 RASGRF1 DHH ADGRE5 MAGEC2 NEBL GFRA1 KLF15 FGF9 COL4A4 NDUFA1 CLDN5 RYK CTF1 PERP CHCHD6 CSRP2 POFUT3 DLG4 SETD5 KIRREL3 RNF125 TRPC7 NANOS3 PTGR1 ORAI1 ARX EFHD1 JUND TFAP4 PRMT2 HDAC2 KPNA2 ARHGAP18 CIDEA PROCR APOE L3MBTL3 ENPP3 BEX3 GAS7 PITPNC1 ARHGAP24 ASNS CELA2A LYPLA1 COMMD3 TTC39C CST3 LARP7 MTUS1 ENTPD7 PDLIM3 TCEAL4 SLC1A5 RNF130 CDCP1 LDHB ZDHHC21 GPNMB COL6A1 SSBP3 DNAH5 JPH3 CHAC1 RABGGTA FERMT2 ADGRL2 ACTA2 ADGRG1 STING1 ABAT ST14 TMEM98 LEPROTL1 DPPA2 KMT2C DMAC2L HNRNPH2 KDM7A ZEB2 PLA2R1 EMC3 RGS2 RASGRP3 RAB11B ECM1 MYPOP HOXC8 ARHGAP26 MRPS6 MIIP CREB3L1 ACTR8 CLIC5 SYTL4 PLPPR5 RAVER2 LINS1 NT5DC2 FGR CAPN2 SEC63 PLBD1 HPSE CDH5 SALL3 TAT ZBTB45 NDUFB6 DNAJC1 NTRK2 HSPB1 NIPAL1 BATF IGSF10 RALA SCD5 PFKP SAMD9L PALM BBX AP1M2 AKIRIN2 OXT YPEL3 SARDH COLEC11 RNASEL SLTM NHERF1 SF3A2 PDGFRA GAP43 QPCT PGLS WWP1 SERPINH1 PCLO ADO HENMT1 ATOH8 SOX9 ETV5 RBM10 G6PC3 AASS MGST3 GLRX TUBA1A BEND4 DND1 STARD10 POLD4 ZFP36L2 EMP1 LTBP4 MR1 RALY CCDC141 MAN2A1 ESM1 LENG1 KCNK1 CCT2 C6orf62 C19orf53 GABARAPL1 FREM2 PTRHD1 TTLL1 OLAH MMD2 KCTD13 TREML1 HOXD3 ADAD2 RAD21 SMIM10L2A GNG11 NIM1K VDR PCBP4 RAB5C SLC25A34 RAB25 NAAA VSTM2L IFITM3 MYO6 TNRC6B RAPGEF3 AIG1 MIF MDFI HMGA1 HSPA4 TRIO FXYD1 VPS26C UNC13D AREG H4C14 TIE1 EIF3L CCDC91 AOX1 PRLR MAMDC2 SDC2 HOXC5 NOS3 CYP1B1 GSR FGFR3 SIAH2 ARHGEF1 HSBP1L1 NANOS2 LIMD2 SLC26A7 NFIB FRZB SORBS2 OSER1 ESAM ENHO CMTM3 ADAMTS1 MCUB MRPS5 PROS1 PLVAP TAF7 RAX GPI CHEK2 LRRK1 FXYD6 CENPM DNAJB1 CIB1 UBA7 IL1R2 RBMS2 ATP1B3 FJX1 MATN4 APOL6 RBPMS CPQ CPA2 CMTM8 TUBA1B PLXDC2 COL6A2 SUMO3 DKC1 RCAN1 GET1 NSG2 IL17RE SDCBP2 ST3GAL4 C15orf61 EIF3F COL18A1 B4GALT4 MXD4 KIF19 CLCC1 PRKCH PAGE5 SATB1 EPG5 CHTF8 GNGT2 VIM LRATD1 GALNS MT-ND4L ALDOA WLS RERGL USF3 TRIM9 KLHL23 OPN4 SIPA1L2 CAMK2B BRD10 CNTNAP1 RBMS1 KLHL14 FREM1 CCDC69 DYNC2LI1 SOCS1 ENTREP1 CCDC60 SMAD6 OLFML1 TOR4A MROH6 CHD7 UACA MAP1LC3A SESN2 HSD17B11 NCOR1 SDCBP ID1 EEF1B2 FOXL1 HAAO STK32B ATP5PO CAPG MED19 GPR37 ATRNL1 GJA1 ZFP36 UBE2H ZIC1 DLK1 TGFBR2 KIAA0232 TIMMDC1 MFHAS1 S1PR3 VCAM1 FLNC TXNDC2 GFPT2 MYH11 LMBR1L PHGDH STRN4 DYNC2I1 RAB6B COTL1 VHL CMBL BBLN UBA52 IRAG1 SIX4 IL3RA NID2 WNT5A PACSIN1 SLC27A6 ADCY6 DLX3 ASCL2 PRKAR2A KDR PSD LPCAT4 CIB2 NECTIN4 DAG1 ERI1 CDH3 CNR1 ABLIM1 PXDN ACTN1 RASGRP2 SH2D3C TAL1 CSNK1E FOXP4 SLX9 ALDH3B1 RNF122 KDM2B SYNE3 LRIG3 BAG6 EEF2 TSSK6 POU3F3 EFCC1 CLDN17 ANXA2 PYGM DCAF12 TMBIM6 PAQR6 ZFAND6 COBL ASMTL CTSH CSDE1 PEDS1 MPEG1 ID4 GPC3 RALBP1 BUD31 SOX13 RASAL3 RADIL GNAZ MCUR1 PDZD2 EID1 CCDC125 ABHD12B MME NEK6 COLQ CCL3 TEX12 SLC52A3 EPHA2 SRP54 HSPE1 MIF4GD NDUFS4 ASZ1 GSTZ1 DPYSL5 CLASP1 UBASH3B STK26 TLK2 C1R GSK3B CEP131 RNF213 H2AC1 COX14 LRATD2 IL17RD PBX1 SBNO1 AQP9 EMP3 PSMB10 HESX1 TBXT PRDX6 PHIP HSP90AA1 IL17RB MOV10 SAT2 MMP17 PDCL3 NUDT14 POU5F1 PHACTR2 MCHR1 NIBAN1 FGF12 AK5 CCND3 LGALS3BP RANBP1 SLC10A6 BAZ1A SERPINB9 GASK1B NPB TNFRSF9 CIMAP3 CBX7 PAK4 ITPR2 AKAP13 SUMO1 CD82 BICDL2 HSPA1A EDAR TRAF4 LBR TNNI3 GJB1 ACSBG1 SCN7A CRYGA RAB7B ADTRP COL4A1 CHN1 JARID2 ZSCAN5B WNT6 SMAD1 HMG20A UTF1 PALM3 PTPRM SIX1 ANKRD12 DYNC1I1 CLMP PTGES CIBAR1 DLL3 CHGA DBN1 LPIN2 RAP1GDS1 PGBD5 SYNE2 SOX5 PIP4P2 ISYNA1 EIF5 PPP1R3B KLF2 LXN CPLX2 TCEA1 NPPC CELF3 SPRED3 GPX1 NOTO GPX4 CTNNAL1 FAM111A FSTL1 CRYGS TGFBR3 DNAJC15 APOD GGT7 EPAS1 PAPSS2 ANO6 FOXA2 MGARP EMC10 DENND2D EPHX1 PSMF1 CFAP126 SSH3 NOC4L ZMYND8 GNAL PAK2 PCP4 COX5B SOD1 EBF1 PTGDS FOSB CAMK1G CTXN1 TFAP2C AP1AR AARD IGF2BP1 NENF CLDN3 DEDD2 CACFD1 LRRIQ4 HSF2 PTPN13 PLAAT5 DCAKD UCP2 ID2 STBD1 ST13 LIX1L ABR SUSD3 SLC15A1 PTCH1 YPEL2 CRABP1 LTBP1 IFIT2 SPHK1 PLB1 ERF PCSK9 ATP9A HES1 TUBG2 GTF3A RUNX2 PLA2G2D RNASET2 CRIP1 CITED2 MIDN NXPH4 TSPAN13 CST9 MED14 NKAPL TMEM62 TOLLIP TLN2 C1QBP PDLIM2 FEV SERPINB2 CASP3 THYN1 AFAP1L1 PRPF6 SLC25A28 KDM4B PPFIBP2 USP44 ANXA5 PLEKHA3 KANSL1 SKAP2 KIRREL2 ARID4A ZFAND5 GMPS TMEM150A EPS8L1 FHOD3 ADRB1 LANCL2 UBXN1 STARD13 C12orf75 CCT4 ADGB SP100 PTPRE RGS4 SMAD9 ALDH1A1 AGT SGSM1 CYP2U1 THBS1 SGF29 WDR13 TDRD1 TFAP2A EFEMP1 APOBEC3B EXOC3L1 TMEM219 ELMO1 ST6GAL1 FOXI3 H2AZ2 OXTR CCDC169 CSF2RA FGFR1 BOK TFDP2 REEP1 TIMP2 ZHX2 CCN1 NMI PALM2AKAP2 HIP1 NEK1 LPAR1 TNFSF4 CDCA7L FHOD1 GRN CEBPD TFPI PTPA DLGAP4 COL5A2 ROCK1 ADORA1 CCDC170 RHEBL1 RAB4A PLXNB2 TCF23 FRYL GPX2 IRF2BPL CDH1 PSMD14 XDH VSX1 PKDCC HOXB5 AZU1 MIDEAS VNN1 STK31 RGS14 PAK6 LYSET NGEF CALHM6 LBH RBFOX3 TBC1D8 CPS1 DALRD3 ZSWIM4 TMEM14C SERINC2 PDGFB PIP4K2A CLEC2D NDUFAF6 DDR1 CEP85L ACSS3 DPM2 TMEM176B GARIN5B PLCB2 EGR2 OSBPL3 HPS4 MMRN2 SERF2 UPB1 RNF214 PLPP2 NR0B1 MKRN1 CHPT1 DRAM2 BLVRA TMEM132C CAVIN1 BAG2 ADAMTS6 FBXO44 MRGBP DNAJA1 SMOX SELENOM BHLHE40 NFIA FSD1 METTL5 FBP1 PHYHIPL CLIP4 PMAIP1 SLC47A2 ACADM CLU BACE2 CCDC12 WIF1 TBX4 DDX43 KCNG2 FYN FARP1 GSTA2 TRIM46 CCK IFI44 ALPL TNFAIP6 SOX12 CLEC12B CBR3 TLR6 PDK2 KRT8 ILKAP SNAP25 TRIM29 LRRC8D IL33 PTTG1 KCNN4 RTN1 FLNA UBE2D3 WNK4 WAS RNF146 FAM3D FTH1 COL4A6 ADAM33 ABHD4 NCAN TMEM63B GLRX2 PAFAH1B3 ITPRID2 PIWIL2 TSPOAP1 KLHL5 TMEM117 GREM1 EPHB1 TFE3 OPRPN PPP2R2C ARHGEF5 EIF2AK3 FOXA3 ARRB1 CTSF DLX1 CCDC160 HSD3B1 C1QTNF3 STX3 COL1A2 PON3 USP12 CCRL2 COL15A1 UROS PTPRB RSAD2 CD9 ZNF518A LEF1 GAS2L3 TIMP3 ATP5IF1 SCAMP2 RHBDL3 KIF1A ATF3 NDUFV1 PRKX TAPBP TMEM176A CMTM7 TKT SMARCA1 GLIS3 NRTN ZRSR2 MYL12B SERPING1 STXBP3 RCSD1 MCF2 NTSR1 ZC3H13 FSCN1 SHISA6 ADAR TNIK PYGL TLE4 MICAL2 FER1L6 HFE NEDD4L PCSK1N FKBP8 TRIM63 ESRP1 COL13A1 CAMSAP3 CBLN2 KIZ YBX3 DCN DTX2 WIPF1 MEOX1 ELOVL6 LRRK2 CASQ1 PRKAR1A NID1 RARS1 PNPLA1 FMR1 SMARCB1 CAPNS1 MRPL47 SLC9A2 TRIM56 TLE5 FXYD3 NUDT11 PDPN COPS4 ZDHHC14 RET MEST LHX2 PCDH1 BFSP1 NEIL2 GRAMD1A NRG2 SF3B5 GALNT7 ITPR1 LMO4 MCM7 SUPT5H PPP2R1A SLC12A5 MAMLD1 BMP4 RDX SP110 IFNAR2 USF1 SCML4 KCNA6 OAF SLC66A2 NTN4 NAALAD2 NTHL1 KIAA1217 PCDH12 SLCO2A1 CLTB LY6E TAGLN2 ERBB3 MLLT3 PLAC8 SMARCD3 ANKRD37 PRRX2 TIMM13 SMIM22 DHRS3 TIAM1 RAC1 GRIPAP1 PTPRN TMEM164 PKM PIAS4 SLC43A2 CCL22 GOT2 ANXA1 YBX1 KAT8 PLPP1 SAT1 PVR IGSF23 SCIN SLU7 CFAP45 ZNF462 HSF1 ARHGEF9 MGAT4A PTPRD DPEP2 SLC25A31 SYCP1 CCL11 EFEMP2 ELOVL5 BMPR1B EPC1 FHIP2A HSPD1 EXOSC5 AP3M2 HOXC13 S100A11 NPC1L1 BCL6B SCARB2 KNDC1 B3GALNT1 ABCA6 PSMB7
Column: mmc4.xlsx-Venn_Conserved_RMH_2_8FC_p02-Unnamed_2
Caption: Table S3. Rat, Mouse, Human Spermatogonial Conserved Enriched, Related to Figure 4 and Table 1

Genes (869): ESRP1 MCAM KCNG2 PYGL TBX4 METTL25 NR1D1 RFFL ERF ZNF219 PCDHGA9 HSPE1 CHAF1B AP3M2 RBM38 TCL1A SREBF2 EPHB1 RPL27 TWF2 TJP2 STS TGIF2 MGST3 GPSM3 NUDT6 ZFAND3 IRX1 PDCD1LG2 TOR4A MOV10 FBLIM1 LYRM9 ALDOC SH3PXD2A SH2D3C KRT27 KIRREL3 UTF1 VANGL1 IQSEC3 PLXND1 CAMSAP3 TNFRSF25 LXN NPC2 SORCS2 ARHGEF25 PHLDB1 ENTPD4 MROH7 BIN2 THBS4 NANOS2 RUVBL1 MGAT4A RNF44 HOXC4 F2RL1 GPC3 TAT CCM2 MATN4 IRX2 EGFL8 SATB1 MAP1S PANX2 CCDC120 REXO2 PAQR6 RPLP0 TUBB2A PFN1 CSNK1E TIMM13 LHFPL2 TGFBR2 PERP POFUT3 TDRD5 SPINT2 ANPEP OLFM1 TAPBP TOX2 RPS11 LSM4 TRABD ENC1 IRF2 PRKCQ IRF2BPL RPL31 MRRF CSF2RA ACTRT3 RPSA SULF2 NONO LINGO3 GRIPAP1 DACT2 STAT5B CDC50A OTX1 ATP7B HOXD3 SNRPB LONP2 WAS IFRD2 HPCA SNRPF TPBG NUDT3 TMED9 AGAP3 FBXO25 UQCRQ NOS1 IGSF8 SEMA3F ZBTB45 FBXO21 REPIN1 CHGA PDZD7 GSTT4 WIPF1 EIF3H NNAT LHPP CDCA7L DALRD3 NDRG2 NDUFA11 ARHGAP8 TTC5 BCAS2 CLDN3 DGKA KLK10 UMPS PHF21B HEY1 H2AC15 AK1 RAB25 FHOD1 SUMO3 SCARB1 CSF3R SCG3 PMAIP1 POLG2 PHF19 PTCH2 DLX3 PCDHGA5 RPA1 ENTPD7 EIF3F FMNL1 JPH3 FSCN3 FCHO1 GIP PAK2 PLEKHH3 CCDC125 LMBR1L PTPRG LTBP4 WNK4 LYPLA2 GNAQ F2 RAX KANK3 NTSR1 TMEM63A RANBP1 TNFRSF9 CKS2 CHN1 KLHL5 ANKS1A FBXO41 ARID3A GHITM BCL6B SLC38A1 RPS19BP1 TANC1 DLG4 CORO1A TSR2 NCAN FSD1 GRAMD1A TMC7 CLCNKB GPAT2 APOC1 PUF60 CDH3 RASGRP2 ZNRD2 ADCY1 CENPM SALL1 GOT2 GSN NANOS3 TRIM46 POU3F1 APOBEC3B LYPD1 RPL18 CHST12 PCDHGA12 GSS LSM2 DPM2 SERF2 MPPED1 HOXC5 PIANP DYRK3 STARD8 B4GALT5 ODC1 ZP3 NPHS2 FOXP1 DGKZ CTF1 NKX3-1 BCOR PSAT1 PCDHGA10 ZBTB12 FOXI3 NPPC GEMIN8 SMPDL3B CCND3 FANCB NAB1 ERG LGMN PACSIN1 TRIM29 LY6H DUSP4 ADTRP ARL8A TRAP1 ZDHHC14 SOX8 KLK8 DBNDD2 AMPD2 ITPR1 LRCH1 TUBB2B KPTN KLF7 WDR13 PCDHGA1 TBXT EVA1B PIP4K2A EFEMP2 GPRC5C FDPS MYCN SPINT1 IL33 JAG1 FREM2 MPZL1 DKC1 PRKAR2A TIAM1 ACY3 RASGRP4 DTX3L B4GALT2 REPS1 CSNK2A1 NELL2 COL13A1 TMEM98 MRPL17 CPLX2 LEPROTL1 EIF2AK3 AIP FAM163A LAT TMTC4 CTDSP1 GTPBP2 REEP1 TRAF4 USP4 FOXA2 ARHGAP45 RNF125 UBA52 KCNH3 RPL34 BICDL1 PCED1B LRP5 GART ANXA11 ENHO EDF1 KIF26A DPP6 MED14 TACC2 POLR1C KIFC3 SLC38A4 TGFB1 BLVRA SYK CBX7 KCNK13 PIP4P2 SMCO4 HYAL3 B4GALT1 BMP7 TCF7L2 KIRREL1 SHISA5 SPAG7 NGEF CYTH4 ARL4D NOTO BHLHE23 ITGB5 GFRA2 DENND2D FKBP2 CD9 MEST RNF7 BMAL1 DUS2 PDGFB INA TLCD1 HIP1 CAMTA1 PCCB SOX12 NRTN MIDN FARP1 CASTOR1 HAAO MAPK11 TWIST1 PSD FAM3C SHMT1 TMEM160 HBP1 TRIM27 OSGIN1 ASB9 TRMT1 DBN1 WSCD2 CASQ1 ARG2 GALNT2 RPL28 CNTNAP1 ARHGEF15 TMEM164 XPNPEP2 CORO1C HSCB IL17RD SMIM22 LHX8 RAVER2 CMKLR1 AIG1 TRIM5 SLC9A5 EFNA2 BDKRB2 SFXN5 MAGEC2 SFRP1 RPS29 IRF1 FJX1 PCYOX1L ARHGAP18 WRAP73 PLCD4 PPEF2 MAPK12 NPTX1 CDK2AP2 RCSD1 TMEM150A PLXDC1 COX7B CCIN MAFF TMEM158 ACTB SALL2 COPRS PCDHGA7 VIPR1 RFX1 EMB COX8A ACP1 SFRP2 PCDHGB7 FGFR3 TAFA5 GPR137B EVC2 ZBTB16 TMEM132A MED25 TIFA TREML1 HSF2BP PTPRK IGFBPL1 RIN3 DTX2 NOC4L PGLS PYGM PPAN PIWIL4 PLA2G12A PFKM STK26 ADRA2A PRR19 SIVA1 PDXP NUPR2 CELA1 HMG20A PATZ1 TCF3 GUSB DCTN6 ARHGEF9 SS18L1 COX5B THBS3 RASGRF1 SIX4 NEBL KCNA1 CAPN8 KDR TSPAN5 FCHSD1 KCNH2 TCF15 ABCD2 RTN1 TEC SMIM3 CREB3L1 UROD MICAL1 BNC2 RET MRC1 RAB11B SP9 RIMBP2 CHEK2 PCDHGA8 REST RPS3 TXNRD1 FKBP1A TUBG2 TMEM132E LGALS8 LIMK1 TLR6 PTCH1 FRZB CMTM7 FCRLA TRIM44 HESX1 PIP4K2B CLIP4 IER5L CBLN1 NAB2 MBD3 PIGX CLDN17 HR UNC13D AIMP2 ABCA7 ARID3B DKK3 HSPA1B CLASRP MMP17 LPCAT4 GNAZ LAMA1 AKR1B1 SMOX TFAP4 FOXO4 NSG2 OBI1 UNG TCF7L1 FLOT2 MAP3K8 GTF2A1 CSK PXK HOXC8 RHOG YPEL2 TFCP2 RPL18A FLOT1 LZTS2 MRC2 CLIP2 STARD13 ATP1B2 CLDN4 KLK13 CCDC61 STIMATE EFNB3 ARF3 JAK1 SDC4 IGF2BP2 ZSWIM4 RPL19 PIM2 EGR4 RBFOX3 FLNC CACNB3 ATG101 HS3ST3B1 NPC1L1 CASP2 PLVAP GRM4 SLC22A25 BIN1 MYO1F RBM43 SLC67A2 SHC3 SNAP91 XPNPEP3 BATF3 ASB13 C3 CYP2S1 E2F1 SLC6A9 H2AZ2 DNAJC5 POLDIP2 NT5DC2 DLG3 VGLL4 MVB12B TRIM6 STBD1 PELI1 CST3 FTH1 RASL11A MGAT3 GALNT7 RNF126 DLX1 BICDL2 GARIN5B DVL2 PPP2R2C CDH1 FSCN1 LMAN1 TNIP1 TFAP2C OVOL2 MACROH2A2 MYPOP ELL3 PGAP4 MEA1 ZCCHC12 CCDC71 CALN1 TBC1D8 ETV4 KIF19 ITGA6 SLC75A1 LAMC2 CABLES1 NID2 ACTG2 ADCY6 NDUFA7 CTXN1 MIF TECR HAX1 CASP3 PTPN13 MCM7 TMEM54 XPOT CDCA4 NDRG4 EPB41L4B HMGXB4 PRKRA RAPGEF2 FGD2 LDB1 KCNB1 RBM10 TMPRSS9 USF1 IGF2 USP22 NAA50 KLHL29 LRWD1 PRNP PHC1 SLC43A2 ZMYND8 TXLNB ACP6 EEF1AKMT1 NDUFS5 SNRPC PCDHGA11 TMC8 SCHIP1 KLHL36 ELK1 NACC2 DPYSL5 RAB2B CNNM1 PSMA7 MN1 ARHGAP31 GSR NAAA DCAKD PADI4 UBE2L6 CELA2A B4GALT4 CARS2 GGT7 NOS3 CPN1 RBMS2 FMOD GYPC PECAM1 RPL14 APEX1 VHL CDKN2A FOXA3 POU5F1 CDK4 SIPA1L2 PCP4 NANS PCDHGA3 PRKAR1A SH3GLB2 AGAP2 RFC3 MRPL27 ZMYND19 CRABP1 DMTN PINK1 CDIP1 ALAD PPIL1 RGS5 PCDHGA2 PPP1R15A CRKL CR1L SLC38A3 NFKBIL1 MAML3 HES6 NUDC DYNLL1 COLQ TLNRD1 ADGRE5 PAIP2 LIPG SF3B5 SIAH2 COPS7A FBXL19 GPX4 QPRT ACO1 GET3 BMP4 IGSF21 RAPGEF3 CNTFR PHGDH MECP2 SNX33 STK40 PCBP4 GET1 ZFP36L2 THY1 ETV5 DPEP2 PROCR SPN COQ8A ACTN2 LHX1 MEIS1 SERPINI1 GNGT2 GAP43 SSBP4 MEF2B C1QL1 TENT4A VASP RHOBTB1 TNRC18 MEOX1 LHX2 COX5A ICA1 SSBP3 PNPLA7 ABCB8 GFRA1 PCP4L1 AEBP1 HPSE CTIF PYCR3 ST6GALNAC3 OGDHL TRIL ELMO1 ASMTL FZD10 NYAP1 UHRF1 ALG13 RPL41 TPM3 CRYGA TNFSF12 TPRG1L APOD MYO16 SPTBN2 GADD45GIP1 SRPK2 GAS6 P2RX7 CRIP1 GPC4 ADAMTS10 SELENOI LBP RHEBL1 PSME2 PELI2 PADI3 FAM43A GPX2 PCSK9 RBPJL PRMT2 GREM1 PSMB10 RRP9 INPP5E ALKBH2 FOXK1 FXYD6 KCNC2 ETFBKMT AFAP1L1 PAFAH1B3 PTGFRN UPK1B CPA2 RAB15 FKBP11 THAP3 GPATCH2 CTNND2 TRAPPC9 NT5C PIK3CD AFF3 RBX1 MFSD6 ZBTB7C PARP9 TJP1 KLHDC10 FAM131B RAB3A PALD1 TOMM40 ARHGEF1 KAZN LPCAT1 RPRML MYL12B ZBED5 PNPLA1 PHLDB3 TMEM130 DUSP6 RACK1 NCMAP DAB1
Column: mmc4.xlsx-Rat_Markers-RAT_USG
Caption: Table S3. Rat, Mouse, Human Spermatogonial Conserved Enriched, Related to Figure 4 and Table 1

Genes (424): PCYT1B ROM1 PPP1R21 SLC44A3 KCND2 ZFHX4 OTULINL PDIK1L TAS1R3 TPSB2 PGM2 IL9R NNT LYNX1 GDF11 ITGA1 CCDC33 NRCAM PCDH9 CSTA FMO4 CNKSR2 CCDC27 CCDC25 NXPE3 LRRN4CL METTL6 IL21R KRT84 TLR8 CPEB4 ATP1A4 VPS13A GHRH EPHA5 SPAG11B C1D ATP13A5 H1-3 AP1M2 MAP3K2 MSLN BCL3 PPARA RD3L LONRF3 PLD2 XCR1 XIRP2 KLKB1 GPHN SMAGP ERBB4 COL11A1 PANK3 RNF17 TTC9 NR3C1 DOC2A SMPD3 TBC1D24 TBPL2 STAMBPL1 RPE ALG6 FBXO24 PKHD1L1 MSTN FOXN3 HDX BTG2 SLC27A6 RUNX3 RNF141 DGAT2 HPS4 SNX2 PPP4R4 RMDN1 SATL1 KLF15 MPP3 LMO7 TMEM9B GRM7 PLCH1 RRAGC SELL RUFY1 TMED7 PTPRQ ARB2A TGFBR1 PMP2 PPBP RAG2 NCR1 PDPN ZFP2 ZFYVE28 AHRR F2RL2 MKNK1 MAP2 CLVS1 SRD5A1 FGD6 SCUBE1 AMBP DYNLT3 DMBT1 ACACA PROZ LRP3 PCDH20 ANKRD34B NECAB1 IL1A LIMD1 TMEM135 ITGAM RFLNB CPAMD8 LATS1 WDR91 NREP CCDC93 IQGAP3 CADPS LAMP3 CGREF1 KIRREL2 SNX19 ABCB9 ST3GAL6 RHOQ CD247 RASSF5 NGFR OLFM2 NAP1L3 UNC5D STEAP3 MOB1B PLCL2 KRT34 HINT3 MEFV ATG4D KIT CACNA1F EDA ASGR2 CHRDL2 UCP3 ABHD17B TMEM126A MET DCLRE1C SERPINA6 SCN9A MPPED2 MACROD1 STXBP6 DBT RAB27A ADCK2 PLEKHM2 KCNMB1 SAA4 ZNF292 NAGS BNIP3 MECR CD3G PRKAA2 ERO1A ENTPD8 SLAMF7 TFCP2L1 SLC17A3 LRTM2 STRA6 TBX3 FAM161A TLR7 LDAH TC2N PCDHB10 RASEF AGXT ADD3 SLC39A9 ELF4 EMCN POLQ F13A1 C4BPA GPATCH1 OLFML1 CLEC12A FMO2 MEIS3 DHRS4 SLC25A34 RARB TRPM2 DYSF CDK5RAP1 EPS8L1 IFI30 MST1R ASB12 FOXN4 VPS13D GUF1 NXT2 NEXN CCR5 CXCR1 CRY2 CCZ1B RTP1 MSGN1 P2RX5 NDC80 CPNE7 RAG1 CER1 GP1BA NCOA1 CYP26A1 ADRA2B GLYATL3 PCDH11X AGPAT5 CYTIP GBA3 NUDT12 GNAI1 CSDC2 ACSM5 TP53I11 SRCIN1 MAP6 NDN LAIR1 ERI2 TENT5A CDH6 MLC1 RO60 SERPINB12 PHLPP2 SLC60A1 ACADVL FADS1 ACAN NR2F1 MRGPRX1 SCN4B F10 RBP7 TBCK BIK ZFPM2 ZNF445 ATP12A JAK3 KIF1B TMEM25 SLC25A44 HS6ST2 MTUS1 TRAF6 RNF148 CSN2 AP1S3 USP49 GDF9 RANBP6 ZIC4 PCDH18 MS4A10 EBF3 EVI2B THRB MCTP2 SLC35C1 ASIC4 NTRK1 CDH9 CREG1 TLL1 DUOX2 ARFGEF2 SOCS6 SLC8A3 CACNB4 WNT9B MBNL3 LRAT ATOSB ATP2A3 LYN ARPP21 PCLO CMTM5 KCNJ6 TREM2 PRR16 MYO18A CDK14 GNA14 GIPC2 ITGBL1 CLEC4M CYP26B1 MOBP SOHLH2 MERTK CASQ2 MAL2 SLC6A17 FAAP24 P2RY14 CKAP4 SLC25A16 HYKK MRAP IGFBP2 PLCE1 NRIP1 THEM5 ITPKA DDAH2 TMEM196 LRRC73 TAS2R13 PLAGL1 HOMER2 PCSK1 TMPRSS11B REC8 NRIP3 LACTB2 ME3 PZP EIF2AK2 PDXK HYCC2 ADD2 TAC3 RNPEPL1 ERBB3 XKRX MTMR10 GPR87 DOCK8 CORO6 FA2H IRF4 SLAMF8 GK NRG1 BAAT FSCB SHROOM4 TEKTL1 SLC5A11 RSPO1 SPIRE1 NEUROG1 CRISP1 CHPT1 CNTN4 CFI SLC39A2 PARVG ALDH6A1 MID1 MEGF9 TXNRD3 REM2 CDC14A LPL FAHD1 OBP2A GZMM ENTPD5 PRR11 CSN3 SLC26A9 SLC35A3 RNF128 XK NR0B1 MCFD2 CCR9 SOCS4 TMPRSS7 NUDT15 SLC29A4 ZDHHC7 GABRA6 NPHS1 IGSF6 GPX6 COL8A1 EBF4 SFT2D3 KLRK1 DPYD CYB5D2 AGO3 LYZL1 LRPAP1 RMDN3 FITM2 CHRNA1 COX19 KCNE4 TRIM2 F13B
Column: mmc4.xlsx-Rat_Markers-RAT_DSG
Caption: Table S3. Rat, Mouse, Human Spermatogonial Conserved Enriched, Related to Figure 4 and Table 1

Paper: PMC7797946 (part 3 of 5)
